Paper: PMC10694662
Source: Rummagene, which extracts columns of genes from supplementary tables. Genes are given as human symbols even where the study used another organism, and not in the table's order.

Column: main.nxml--Target
Caption: ATPSCKMTF4/80IL1βIL6TBPRictor18SΒ-actinHPRTYWHAZ
Genes (5): ATPSCKMT, HPRT1, IL6, TBP, YWHAZ
